Paper: PMC8486214
Source: Rummagene, which extracts columns of genes from supplementary tables. Genes are given as human symbols even where the study used another organism, and not in the table's order.

Column: CAS-112-4220-s001.docx-0-Primers_for_reverse_transcriptase_polymerase_chain_reaction
Caption: Detailed in Appendix **S1**  Supplementary Material  Click here for additional data file
Genes (17): ABCG1, ITGA7, BMI1, JDP2, FZD7, JAK1, CXCR4, ELK1, SOX2, TIMP3, KLF9, CCNE1, BIK, USP21, CSHL1, KLF4, NOTCH1
